Source: Rummagene, which extracts columns of genes from supplementary tables. Genes are given as human symbols even where the study used another organism, and not in the table's order.

Genes (7): CD44, DDX5, MELK, KLF4, MYC, NANOG, SOX2
Column: 12935_2020_Article_1211.nxml--Gene
Caption: The copy number changes refer to the canine genome (canFam3.**1**)  Copy number variations of stem cell marker genes (log2 fold change)CD44DDX5MYCMELKITAG6KLF4NANOGSOX2

Genes (160): IKBKB, UNC5D, ESYT2, CHRNB3, ENPP6, MBOAT4, FAM149A, DKK4, RPS25, ADRB3, UBE3C, SORBS2, PURG, IDO2, TUSC3, POMK, ANKRD37, MCPH1, LSM1, PDGFRL, WRN, CYP4V2, NRG1, UFSP2, TNKS, PSD3, MSR1, INTS10, IRF2, GPM6A, SMIM19, HOOK3, KCNU1, GINS4, SNX25, RNF32, SFRP1, CCDC110, HTRA4, TTI2, DNAJB6, NKX6-3, CFAP97, CSMD1, POFUT3, ZMAT4, FNTA, VEGFC, PLPP5, CHRNA6, KLKB1, CDKN2AIP, STOX2, RBM33, ERI1, DLC1, SLC25A4, TENM3, LETM2, BRF2, ASB5, ARHGEF10, FRG1, XKR5, ADAM2, ASAH1, MTUS1, FGFR1, ADAM32, HELT, PPP1R3B, TRMT9B, CFAP96, PTPRN2, KAT6A, AGPAT5, CSGALNACT1, UBXN8, WDR17, LEPROTL1, ASH2L, DDHD2, TACC1, LRP2BP, SGCZ, GTF2E2, MFHAS1, BAG4, NSD3, GOLGA7, TRIML1, RAB11FIP1, F11, CASP3, DCTD, FGL1, CENPU, ADAM9, VPS37A, UBE2E1, ACSL1, DUSP26, IDO1, MTNR1A, WWC2, AP3M2, PDLIM3, ZNF703, DCTN6, CNOT7, MAK16, VIPR2, THAP1, PLEKHA2, ADAM18, PCM1, HGSNAT, VDAC3, TCIM, C8orf48, MICU3, NEIL3, PRIMPOL, DEFB1, LONRF1, TM2D2, FGF20, RNF170, SLC7A2, LMBR1, SHH, STAR, ERLIN2, RNF122, DYNC2I1, MTMR7, POLB, TLR3, ANK1, EIF4EBP1, PPP2CB, ZFP42, ING2, RWDD4, SARAF, ADGRA2, SPATA4, RBPMS, GPAT4, AGA, SPCS3, NCAPG2, DUSP4, TEX15, NOM1, TRAPPC11, MNX1, SLC20A2, ANGPT2, SH2D4A
Column: 12935_2020_1211_MOESM1_ESM.xlsx-Sheet1-Associated_Gene_Name
Caption: The copy number changes refer to the canine genome (canFam3.**1**)  Additional file 1. Genes located in the chromosomal area chr16:18500001-59500001

Paper: PMC7189542
